Paper: PMC9392993
Source: Rummagene, which extracts columns of genes from supplementary tables. Genes are given as human symbols even where the study used another organism, and not in the table's order.

Column: 500_2022_Article_7388.nxml--M
Caption: The detailed test results can be found in Table **19**  The comparative results for 100-dimensional problems from CEC’15F1FmeanStdF2F3F4F5F6F7F8F9F10F11F12F13F14F15
Genes (7): F5 F7 F3 F8 ATP5PF F9 F10

Column: 500_2022_Article_7388.nxml--Unnamed_0
Caption: The detailed test results can be found in Table **19**  The comparative results for 100-dimensional problems from CEC’15F1FmeanStdF2F3F4F5F6F7F8F9F10F11F12F13F14F15
Genes (10): F12 F5 F2 F3 F10 F11 F8 ATP5PF F7 F9
